Paper: PMC3576834
Gene lists read by software from the paper's tables and supplementary files (Rummagene). Names were converted to human gene symbols, whatever the organism studied; row order is not kept.

Column: v1.xml-Table_1-Gene
Genes (7): GABRA6 CHRM2 DDC SLC6A2 OPRM1 TPH2 HTR2A

Column: v1.xml-Table_1-Gene_1
Genes (8): DBH DRD4 CRHR2 SLC6A2 GRIN1 DRD5 HTR2C GABRA3

Column: v1.xml-Table_1-Gene_2
Genes (6): AVPR1B DRD3 JUN CLOCK CCK COMT

Column: v1.xml-Table_1-Gene_3
Genes (7): AVPR1B SLC6A2 DBH CDK5R1 SLC6A4 NR3C1 CRHR2
